Paper: PMC8253104
Gene lists read by software from the paper's tables and supplementary files (Rummagene). Names were converted to human gene symbols, whatever the organism studied; row order is not kept.

Column: MOL2-15-1818-s006.docx-0-Gene
Caption: respectively, using the comparative Ct method (2−ΔΔCt). The primers used are shown in Table **S1**  Table S1. Gene accession numbers and primer sequences used for gene expression analysis. Table S2. Sequence of the different primers used for the analytical qPCR of ChIP  Click here for additional data file
Genes (7): CUL3, GAPDH, GLI1, GLI2, GLI3, PTCH1, TERT
